Source: Rummagene, which extracts columns of genes from supplementary tables. Genes are given as human symbols even where the study used another organism, and not in the table's order.

Genes (8): IL2, IL10, IL4, IL22, IL6, IL5, TNF, IL13
Column: 41467_2025_56002_MOESM4_ESM.xlsx-S-Fig7E-Unnamed_3

Genes (12): ABCG8, SOAT2, LDLR, FBXO6, FADS2, GLDC, ABCA1, CD36, ATF3, ABCG1, S100A11, ABCG5
Column: 41467_2025_56002_MOESM4_ESM.xlsx-S-Fig8D-Unnamed_1

Paper: PMC11729894
